Gene lists read by software from the paper's tables and supplementary files (Rummagene). Names were converted to human gene symbols, whatever the organism studied; row order is not kept.

Genes (1898): AAK1, AASDHPPT, ABAT, ABCA2, ABCB8, ABCB9, ABCC10, ABCC5, ABCC8, ABCG4, ABHD14A, ABHD17A, ABHD6, ABHD8, ABI2, ABLIM1, ACAP3, ACBD7, ACD, ACHE, ACOT7, ACP7, ACSL6, ACTL6B, ACTR1B, ACTR3B, ACVR2B, ADAM11, ADAM22, ADAMTS13, ADAMTS16, ADAMTS18, ADCY1, ADCY8, ADCYAP1R1, ADD2, ADGRA1, ADGRB1, ADGRB2, ADGRB3, ADGRF3, ADGRL1, ADORA1, AFF3, AGAP1, AGAP2, AGAP3, AGAP4, AGK, AGO1, AGPAT4, AHCYL1, AHI1, AIFM3, AJM1, AKAIN1, AKAP8L, AKT2, ALDH5A1, ALDOC, ALKBH4, ALS2, AMER2, AMER3, AMH, AMIGO1, AMPH, ANK1, ANK2, ANK3, ANKLE1, ANKRD13B, ANKRD13C, ANKRD18B, ANKRD34C, ANKRD6, ANKS1B, ANKS6, ANKZF1, ANO8, ANP32E, AP1G2, AP2A2, AP3B2, AP3M2, AP4B1, APBA1, APBA2, APBB1, APC, APC2, APLP1, AQP4, ARFGEF3, ARHGAP21, ARHGAP26, ARHGAP33, ARHGAP44, ARHGDIG, ARHGEF10L, ARHGEF11, ARHGEF33, ARHGEF7, ARK2C, ARL3, ARL6IP1, ARMC8, ARNT2, ARPP21, ARVCF, ASIC1, ASIC2, ASIC3, ASNS, ASPHD1, ASPHD2, ASPNAT, ASTN1, ASTN2, ATAT1, ATCAY, ATG16L1, ATG4B, ATL1, ATOH7, ATP13A2, ATP1A3, ATP1B2, ATP2B2, ATP6V0A1, ATP6V0C, ATP6V0E2, ATP6V1A, ATP6V1B2, ATP6V1C1, ATP6V1G2, ATP8A2, ATP9A, ATXN2L, ATXN7L2, ATXN7L3B, AVIL, B3GAT1, B3GAT2, B3GAT3, B3GNT4, B4GALNT1, B4GALNT4, B4GALT6, B4GAT1, BAALC, BAG4, BARHL1, BARHL2, BCAN, BCL7A, BEAN1, BEGAIN, BEND6, BHLHA9, BHLHE22, BICD1, BIVM, BMERB1, BPTF, BRD1, BRF1, BRICD5, BRINP1, BRINP3, BRSK1, BRSK2, BSCL2, BSN, BSPH1, BTBD17, BTBD2, BTBD3, BTRC, C11orf68, C11orf87, C12orf76, C14orf132, C16orf86, C19orf73, C19orf81, C1QL3, C1QTNF4, C1orf35, C20orf203, C20orf204, C2CD2L, C2CD5, C3orf18, C4orf33, C6orf136, C9orf72, CA10, CA11, CA8, CABIN1, CABP1, CABP7, CACNA1A, CACNA1B, CACNA1E, CACNA1G, CACNA1I, CACNB3, CACNB4, CACNG2, CACNG7, CACNG8, CADM1, CADM2, CADM3, CADPS, CADPS2, CALB1, CALB2, CALHM1, CALM1, CALM3, CALN1, CAMK1D, CAMK2B, CAMK2N2, CAMK4, CAMKK1, CAMKK2, CAMSAP1, CAMSAP2, CAMTA1, CAMTA2, CAPN10, CAPN15, CAPRIN2, CARD19, CARMIL3, CASKIN1, CATSPER2, CBFA2T3, CBLN1, CBLN3, CC2D1A, CCDC106, CCDC144A, CCDC175, CCDC177, CCDC184, CCDC82, CCDC85C, CCDC88B, CCN6, CCNG2, CCNJL, CCNP, CCP110, CCR10, CCSAP, CD47, CDC25B, CDC42BPG, CDC7, CDH10, CDH15, CDH18, CDH20, CDH22, CDH24, CDH7, CDIP1, CDIPT, CDK14, CDK5, CDK5R1, CDK5R2, CDR2L, CDS2, CDYL2, CECR2, CELF1, CELF3, CELF4, CELF5, CELSR3, CEND1, CENPT, CENPV, CEP15, CEP170, CEP170B, CEP295, CEP78, CEP97, CER1, CERK, CERS1, CERS5, CES4A, CFAP298, CFAP74, CGREF1, CHAD, CHD5, CHD7, CHD8, CHN1, CHRD, CHRNA6, CHRNB2, CHRNB3, CHST10, CHTF18, CIAO3, CIC, CIPC, CIT, CKMT1A, CKMT1B, CLASP1, CLASP2, CLDN6, CLDN9, CLEC2L, CLIP2, CLIP3, CLK4, CLSTN1, CLSTN3, CLVS1, CLVS2, CNDP1, CNIH2, CNNM1, CNNM3, CNNM4, CNOT2, CNOT6, CNPY1, CNRIP1, CNTN1, CNTN2, CNTN6, CNTNAP1, CNTNAP2, CNTNAP4, CNTNAP5, COA5, COG1, COG2, COL11A2, COL13A1, COL27A1, COLGALT2, CORO2B, CPE, CPEB3, CPLX1, CPLX2, CPLX4, CPNE6, CPNE9, CPSF4, CPT1C, CRAMP1, CRB1, CRB2, CRHR1, CRKL, CRMP1, CROCC, CRTAM, CRTC1, CRYGS, CRYM, CSMD1, CSMD2, CSMD3, CSPG5, CSRNP2, CTBP1, CTC1, CTNNA2, CTNND2, CTSF, CTXN2, CUX1, CXXC1, CXXC5, CYB561D1, CYFIP2, CYP46A1, DAB1, DAB2IP, DAGLA, DAO, DBNDD1, DBP, DCLK2, DCTN1, DCTN3, DDX51, DDX56, DEAF1, DEF8, DELE1, DENND4B, DENND5B, DENND6B, DFFB, DGCR8, DGKE, DGKG, DGKQ, DGKZ, DHDDS, DHPS, DHRS13, DIP2B, DIPK1B, DIRAS2, DISP2, DLG1, DLG2, DLG4, DLGAP1, DLGAP3, DMAP1, DMTN, DMXL2, DNAJB2, DNAJC12, DNAJC18, DNAJC5, DNAJC6, DNAJC9, DNER, DNM1, DNM1L, DNM3, DNMT1, DOC2A, DOC2B, DOCK3, DOK6, DOP1A, DOP1B, DPF1, DPF3, DPH1, DPP6, DPYSL2, DPYSL5, DRAXIN, DSTYK, DTNA, DTX3, DUSP8, DYNC1H1, DYNC1I1, DYNLL2, E4F1, ECE2, EDC4, EFR3B, EHMT2, EID2B, EIF4E, EIF4E1B, ELAVL2, ELAVL3, ELAVL4, ELMO2, ELMOD1, ELOVL2, ELP1, EMC9, EME2, EML5, EML6, EN2, ENHO, ENO2, ENOPH1, ENTPD6, ENTREP2, EOMES, EPB41, EPB41L1, EPB41L3, EPB41L5, EPHB1, ERAL1, ERBB4, ERC1, ERC2, ERCC3, ERMN, ERVV-1, ESPNL, ETV1, EVI5L, EVL, EXOSC10, EXPH5, EZH1, FAAP100, FABP7, FADS6, FAHD2A, FAIM2, FAM107A, FAM110B, FAM131A, FAM131B, FAM131C, FAM135B, FAM153A, FAM163B, FAM168A, FAM169A, FAM171A1, FAM171A2, FAM171B, FAM181B, FAM216A, FAM217B, FAM219A, FAM222A, FAM234B, FAM241B, FAM78B, FAM90A1, FANCC, FANCG, FAT2, FAXC, FBLL1, FBRSL1, FBXL16, FBXL18, FBXL6, FBXO11, FBXO2, FBXO31, FBXO41, FBXO44, FBXO45, FCHO1, FEZ1, FGF17, FGF20, FGF3, FGF9, FIZ1, FKBP1B, FLCN, FLT3, FLYWCH1, FMN2, FNDC5, FNDC9, FOXD4, FOXD4L1, FOXD4L3, FOXRED1, FOXRED2, FRG2, FRG2B, FRMD5, FRRS1L, FRS3, FSD1, FSD1L, FSTL4, FSTL5, FUT9, FZD3, FZD7, FZR1, GABARAPL2, GABBR1, GABBR2, GABRA1, GABRA2, GABRA6, GABRB1, GABRB2, GABRB3, GABRD, GABRG1, GABRG2, GAD1, GAD2, GALNT13, GALNT17, GALNT7, GALNT9, GALR3, GAP43, GAREM2, GARNL3, GAS7, GATAD2B, GATD1, GBX2, GCSAML, GDAP1, GDAP1L1, GDF1, GDPD1, GFAP, GFER, GFOD1, GFOD2, GFY, GGT7, GIGYF1, GIT2, GLB1L3, GLCE, GLMN, GLRA1, GLRB, GLS2, GNAO1, GNAZ, GNB3, GNB5, GNG13, GNG3, GNG4, GNG7, GNL1, GNPDA2, GNRH2, GOLGA7B, GOLGA8A, GP6, GPAT4, GPATCH8, GPBP1, GPHN, GPLD1, GPM6A, GPR12, GPR137C, GPR148, GPR158, GPR162, GPR19, GPR37L1, GPR61, GPR62, GPR83, GPR85, GPRC5B, GPRIN1, GPRIN3, GPS1, GPSM1, GRAMD1B, GRIA1, GRIA2, GRIA4, GRID2, GRID2IP, GRIK1, GRIK2, GRIK4, GRIK5, GRIN1, GRIN2A, GRIN2C, GRM1, GRM3, GRM4, GRM5, GSK3A, GTF2F1, GTF3C5, GUCA1B, GVQW3, H2AC25, H2BC26, HACE1, HAGHL, HAP1, HAPLN2, HAPLN4, HARS1, HAUS5, HCN1, HCN2, HCN3, HDHD2, HECTD4, HECW1, HEPACAM, HERC1, HERC3, HES7, HHIPL1, HID1, HINFP, HIVEP2, HIVEP3, HMGCLL1, HOMER3, HPCA, HPCAL1, HPCAL4, HPS4, HRH3, HS3ST1, HS3ST4, HSD11B1L, HSD17B1, HSF4, HTR5A, HYCC2, HYPK, ICA1L, IDNK, IDUA, IFNA1, IFNA21, IFNA8, IFT20, IGDCC3, IGFL4, IGIP, IGLON5, IGSF21, IGSF8, IL16, IL17D, IMMP1L, IMPG1, INA, ING5, INPP4A, INPP5F, INSM1, INTS11, IP6K1, IQSEC1, IQSEC3, IRF2BP1, IRGQ, ITPR1, JAKMIP2, JAKMIP3, JARID2, JMJD1C, JMJD7, JPH3, JPH4, KAT8, KAZN, KBTBD11, KBTBD3, KBTBD6, KBTBD7, KCNA1, KCNA2, KCNAB3, KCNC1, KCNC3, KCNC4, KCND2, KCND3, KCNH1, KCNH3, KCNIP1, KCNIP4, KCNJ10, KCNJ12, KCNJ3, KCNJ6, KCNJ9, KCNK1, KCNK10, KCNK12, KCNK4, KCNK9, KCNN1, KCNQ2, KCNT1, KCTD2, KCTD6, KCTD8, KDM4C, KHDC1, KHDC3L, KIAA0319, KIAA0408, KIAA0513, KIAA1549L, KIAA1614, KIF1A, KIF1B, KIF21A, KIF25, KIF26B, KIF3A, KIF3C, KIF5A, KIF5C, KIFAP3, KIFC2, KIRREL3, KLC1, KLC2, KLF13, KLHDC10, KLHDC3, KLHL1, KLHL17, KLHL22, KLHL3, KLHL32, KMT2A, KMT5C, KNDC1, KPNA5, KPTN, KRABD5, KRT222, KRTAP5-1, KSR2, KYAT1, L3MBTL1, L3MBTL2, LANCL1, LANCL2, LCMT1, LCN8, LDLRAP1, LEMD2, LETM2, LGALS16, LGI1, LGI3, LHFPL3, LHFPL4, LHX4, LHX5, LIME1, LIN37, LIN52, LIN7A, LIN7C, LINGO1, LINGO3, LIX1, LLGL1, LMTK2, LMTK3, LONRF2, LPCAT4, LRCH1, LRFN1, LRFN2, LRFN4, LRIT3, LRP1B, LRP2BP, LRRC37B, LRRC3B, LRRC4, LRRC45, LRRC49, LRRC4B, LRRTM2, LRRTM3, LRTM2, LSAMP, LSM14B, LUC7L3, LY6G5C, LYSMD2, LYSMD4, LZTS3, MAB21L1, MACO1, MADD, MAGI1, MAMDC4, MAML1, MAN2A2, MANEAL, MAP1A, MAP1B, MAP1LC3A, MAP1LC3B2, MAP2, MAP2K4, MAP3K10, MAP3K12, MAP3K21, MAP3K9, MAP6, MAP6D1, MAP7, MAPK10, MAPK11, MAPK4, MAPK8, MAPK8IP2, MAPK8IP3, MAPK9, MAPKBP1, MAPRE2, MAPRE3, MAPT, MARCHF9, MARK3, MAST1, MATCAP1, MATCAP2, MAU2, MAZ, MBLAC1, MBLAC2, MC1R, MCF2L, MCF2L2, MCU, MDGA1, MED12L, MED23, MEGF10, MEGF11, MEGF8, MGAT3, MGAT4A, MGAT5B, MGRN1, MICAL2, MICAL3, MICU1, MICU3, MIF, MIGA2, MINAR1, MINDY2, MISP3, MIXL1, MKKS, MKRN2OS, MLC1, MLF2, MLLT1, MLLT11, MLST8, MMP24, MOAP1, MOBP, MOG, MORN1, MORN4, MPHOSPH9, MPP2, MPP3, MPP4, MREG, MRFAP1L1, MRNIP, MSRA, MT3, MTBP, MTCL1, MTCL2, MTCL3, MTERF4, MTG2, MTMR4, MTMR7, MTMR9, MTNR1A, MTSS2, MTURN, MUTYH, MXD4, MYO5A, MYPOP, MYRIP, MYT1, MYT1L, MZT1, NAA16, NACAD, NALCN, NALF1, NANOS3, NAP1L5, NAPA, NAPB, NAPEPLD, NAPG, NAT14, NBEA, NCAN, NCAPH2, NCDN, NCKIPSD, NCOA6, NCR3LG1, NDRG2, NDRG3, NDRG4, NDST3, NDUFA10, NECAP1, NEFM, NEIL1, NELL2, NETO2, NEURL1, NEURL4, NEUROD1, NEUROD2, NEUROD6, NF2, NFIX, NHLH1, NHLH2, NINL, NIPA1, NIPAL3, NISCH, NKAIN1, NKAIN4, NKAPD1, NKIRAS1, NKX2-2, NKX6-3, NLGN1, NLGN2, NME9, NMNAT2, NOL4, NOS1AP, NOVA1, NOVA2, NPAS3, NPDC1, NPFF, NPFFR1, NPIPA1, NPIPA2, NPIPA3, NPIPA5, NPIPA7, NPIPA8, NPM2, NPR2, NPRL2, NPTX1, NPTXR, NR1D2, NR2C1, NRCAM, NREP, NRF1, NRG2, NRG3, NRG4, NRIP2, NRIP3, NRN1, NRN1L, NRSN1, NRSN2, NRXN1, NRXN2, NRXN3, NSD1, NSD3, NSF, NSG1, NSG2, NTM, NTSR2, NUDCD3, NUDT16L1, NUDT17, NUDT3, NUP85, NXPH4, NYAP1, NYAP2, NYNRIN, OCM, OGDHL, OLFM1, OLFM3, OLIG1, OLIG2, OMG, OPALIN, OPCML, OPRK1, OPRL1, OPRM1, OR1F1, OR2L13, OR52I1, ORC4, OSBP2, OSBPL2, OSGEP, OTUB1, OTUD3, OTUD7A, OTX2, P2RX4, P4HTM, PAAF1, PABPN1L, PACS2, PACSIN1, PAFAH1B1, PAFAH1B3, PAG1, PAK1, PAK5, PANK3, PANX2, PAQR4, PAQR6, PARD6A, PARP2, PATJ, PAX3, PAX6, PAXIP1, PBOV1, PCBP3, PCBP4, PCLO, PCMTD2, PCNX2, PCSK9, PCYOX1L, PDC, PDE10A, PDE1A, PDE6C, PDIA2, PDK2, PDPK1, PDXP, PDZD7, PELI3, PER3, PGAP4, PGBD1, PGBD5, PGP, PHACTR3, PHC1, PHF2, PHF24, PHTF1, PHYHIP, PHYHIPL, PI4KA, PIANP, PIK3C3, PIK3R3, PIN1, PIP4P1, PIP5K1B, PIP5K1C, PISD, PITHD1, PITPNM1, PITPNM3, PKD1, PKIB, PKP4, PLA2G4B, PLCB4, PLCG1, PLCH2, PLD5, PLD6, PLEKHA6, PLEKHB1, PLEKHD1, PLEKHG5, PLGLB1, PLK5, PLPP4, PNMA2, PNMA8A, PNMA8B, PODXL2, POGZ, POLB, POLE, POLR3A, POLR3F, POMGNT2, POMT1, POU2F1, POU3F3, POU6F1, PPEF2, PPFIA2, PPFIA3, PPFIA4, PPIAL4G, PPIP5K1, PPM1H, PPME1, PPP1R16B, PPP1R17, PPP1R37, PPP1R3E, PPP1R9B, PPP2R2B, PPP2R2C, PPP2R2D, PPP2R5B, PPP2R5D, PPP3CA, PPP3R1, PPP4R4, PPP6R2, PRCD, PRDM10, PRDM12, PRELID3A, PREPL, PRKACB, PRKAR1B, PRKCE, PRKCG, PRKCZ, PRKRIP1, PRMT7, PRMT8, PRNP, PRPF19, PRPF38B, PRPF39, PRPF6, PRPSAP2, PRR12, PRR14, PRR18, PRR35, PRR36, PRRT1, PRRT2, PRRT3, PRSS53, PSD2, PSD3, PSIP1, PSPN, PTCH1, PTH2, PTK2B, PTN, PTOV1, PTPN4, PTPRA, PTPRD, PTPRN, PTPRR, PTPRZ1, PURB, PURG, PVALB, PVRIG, PWWP2A, PWWP3A, PYDC1, QDPR, QSOX2, R3HDM1, R3HDM2, RAB11FIP3, RAB11FIP4, RAB15, RAB26, RAB37, RAB3A, RAB3C, RAB3IP, RAB40B, RAB6B, RABL6, RAC3, RADIL, RALGAPA1, RALGDS, RALGPS1, RALYL, RANBP10, RAP1GAP2, RAPGEF4, RAPGEF6, RASGEF1A, RASGEF1C, RASGRF1, RASGRP1, RBAK, RBCK1, RBFOX2, RBFOX3, RBM33, RBM48, RBM4B, RCAN3, RCE1, RCOR2, REC8, REEP2, RELL2, RELN, REPS1, RETREG2, REV1, RGS11, RGS17, RGS20, RGS7, RGS7BP, RGS8, RHBDL1, RHBDL3, RHBG, RHO, RHOT2, RIC3, RIMKLA, RIMS1, RIMS3, RIMS4, RIPPLY2, RIT2, RMND5A, RNF103, RNF112, RNF144A, RNF146, RNF175, RNF182, RNF187, RNF208, RNF212, RNF215, RNF220, RNF41, RNF8, RNFT2, RNPS1, ROGDI, ROM1, RPAP2, RPH3A, RPRML, RPS6KA4, RPS6KL1, RRH, RSAD1, RSKR, RTEL1, RTN1, RTN3, RTN4R, RUBCN, RUFY2, RUNDC3A, RUNDC3B, RUNX1T1, RUSC1, SAFB2, SALL2, SAMD10, SAMD12, SAMD14, SANBR, SARM1, SBF1, SBK1, SCAMP1, SCAMP5, SCD5, SCG3, SCGN, SCN1A, SCN1B, SCN2A, SCN2B, SCN3A, SCN4B, SCN8A, SCNN1D, SCOC, SCRN1, SCRT2, SDHAF1, SEC31B, SEC61A2, SEL1L3, SELENOO, SEMA4F, SEMA6B, SEPTIN3, SEPTIN4, SEPTIN5, SEPTIN8, SERGEF, SERP2, SETD5, SETD6, SEZ6, SEZ6L, SEZ6L2, SFI1, SFXN3, SFXN5, SGCZ, SGSM1, SGTB, SH3BP5L, SH3GL2, SHANK1, SHANK3, SHF, SHISA6, SHISA7, SHISA8, SIAH3, SIDT1, SIK3, SIPA1L1, SIRPA, SKA2, SKI, SKIC3, SKOR1, SLAIN1, SLC10A5, SLC12A5, SLC16A14, SLC17A7, SLC1A2, SLC1A3, SLC1A6, SLC22A17, SLC22A31, SLC24A2, SLC24A5, SLC25A22, SLC25A27, SLC25A41, SLC26A5, SLC27A1, SLC2A11, SLC32A1, SLC35B4, SLC35F3, SLC35F4, SLC36A1, SLC36A4, SLC39A12, SLC41A3, SLC45A1, SLC4A10, SLC4A1AP, SLC66A1, SLC68A1, SLC6A1, SLC6A15, SLC6A17, SLC6A5, SLC6A7, SLC7A14, SLC8A2, SLC9A5, SLC9B2, SLCO1A2, SLF1, SLX4, SMIM13, SMIM17, SMIM18, SMIM8, SNAP25, SNAP91, SNAPC4, SNCA, SNCB, SNN, SNPH, SNRNP48, SNRNP70, SNRPN, SNTG1, SNU13, SNURF, SNX27, SNX32, SORCS3, SOWAHA, SOX1, SOX12, SPAST, SPATA2, SPHKAP, SPINK6, SPIRE2, SPMIP1, SPOCK1, SPOCK2, SPOCK3, SPOUT1, SPRN, SPSB3, SPTAN1, SPTBN2, SPTBN4, SREBF2, SRGAP3, SRRM3, SRRM4, SS18L1, SSTR2, SSTR4, ST18, ST8SIA1, ST8SIA3, ST8SIA5, STH, STMN1, STMN2, STMN3, STMN4, STOX2, STRC, STRIP1, STX1A, STX1B, STX6, STXBP1, STXBP5L, SUGP1, SUGP2, SUGT1, SULT4A1, SV2A, SV2B, SVOP, SYBU, SYNDIG1, SYNE1, SYNE4, SYNGR1, SYNGR3, SYNJ1, SYNPR, SYT1, SYT11, SYT12, SYT13, SYT14, SYT2, SYT3, SYT4, SYT7, SYT9, TAF4, TAGLN3, TAOK3, TARBP1, TARBP2, TAS2R19, TAS2R3, TAS2R4, TAS2R8, TBC1D24, TBC1D30, TBC1D31, TBC1D9, TBC1D9B, TCEA2, TCERG1, TDRD6, TDRKH, TECTA, TEF, TELO2, TERF2, TERF2IP, TFAP2E, TFAP4, TFPT, THAP10, THOP1, THRA, TIAM1, TIGD3, TLCD3B, TLE2, TLE5, TLL1, TLX3, TM2D3, TMC2, TMC7, TMCC2, TMEFF1, TMEFF2, TMEM120B, TMEM121B, TMEM132A, TMEM132E, TMEM145, TMEM151A, TMEM151B, TMEM163, TMEM169, TMEM170B, TMEM175, TMEM178A, TMEM179, TMEM183A, TMEM198, TMEM229B, TMEM235, TMEM240, TMEM25, TMEM266, TMEM271, TMEM59L, TMEM63C, TMEM74, TMEM81, TMEM94, TMOD2, TNFRSF25, TNK1, TNK2, TNKS, TNPO2, TNR, TNRC6A, TNRC6B, TNRC6C, TOLLIP, TOP2B, TOR2A, TP73, TPCN1, TPPP, TPRN, TRANK1, TRAPPC6B, TRHDE, TRIM11, TRIM17, TRIM2, TRIM23, TRIM3, TRIM37, TRIM46, TRIM52, TRIM62, TRIM67, TRIM7, TRIM9, TRMT9B, TRPC3, TRPM2, TRPM3, TSC1, TSC2, TSEN54, TSLIG3C, TSPAN5, TSPAN9, TSPOAP1, TSPYL1, TSPYL4, TTBK1, TTC19, TTC3, TTC7B, TTC9B, TTYH1, TTYH3, TUBA8, TUBB2A, TUBB2B, TUBB3, TUBB4A, TUBE1, TUBG2, TUBGCP4, TUBGCP6, TULP4, TXNRD2, TYRO3, UBALD1, UBAP1L, UBASH3B, UBE2O, UBE2QL1, UBN2, UCHL1, UCK1, UCKL1, ULK3, UNC13A, UNC13C, UNC5A, UNC5B, UNC79, UNC80, UNCX, UNKL, UPF1, UPF3A, URGCP, USF2, USP22, USP24, USP3, USP45, USP46, USP48, VAMP2, VARS2, VAT1L, VAX2, VN1R1, VPS26B, VPS33B, VPS37D, VPS45, VPS50, VPS53, VPS9D1, VSNL1, VSTM2B, VSX1, VWA5B2, VWC2, WAC, WASF1, WASF3, WBP2, WDR17, WDR18, WDR24, WDR7, WDR83, WFIKKN1, WRNIP1, WSCD1, WSCD2, XKR7, XKR8, YEATS2, YJEFN3, YPEL3, YPEL4, YWHAH, ZBED8, ZBTB18, ZBTB41, ZBTB46, ZBTB7A, ZBTB8B, ZC3H18, ZC3H8, ZDBF2, ZDHHC11, ZDHHC11B, ZDHHC14, ZDHHC21, ZDHHC22, ZFP1, ZFP30, ZFP37, ZFPM2, ZFTRAF1, ZFYVE16, ZFYVE27, ZFYVE28, ZFYVE9, ZGLP1, ZIC1, ZIC2, ZIC4, ZIC5, ZIK1, ZKSCAN5, ZNF112, ZNF133, ZNF175, ZNF195, ZNF221, ZNF222, ZNF248, ZNF25, ZNF250, ZNF251, ZNF253, ZNF273, ZNF276, ZNF283, ZNF285, ZNF30, ZNF302, ZNF304, ZNF324, ZNF334, ZNF335, ZNF337, ZNF34, ZNF341, ZNF346, ZNF347, ZNF365, ZNF37A, ZNF382, ZNF385B, ZNF385C, ZNF415, ZNF418, ZNF420, ZNF439, ZNF445, ZNF461, ZNF470, ZNF48, ZNF483, ZNF484, ZNF493, ZNF497, ZNF510, ZNF517, ZNF519, ZNF521, ZNF528, ZNF529, ZNF530, ZNF532, ZNF534, ZNF536, ZNF540, ZNF547, ZNF549, ZNF551, ZNF554, ZNF556, ZNF566, ZNF576, ZNF579, ZNF585A, ZNF593, ZNF596, ZNF605, ZNF614, ZNF638, ZNF653, ZNF671, ZNF681, ZNF692, ZNF721, ZNF732, ZNF738, ZNF74, ZNF77, ZNF771, ZNF776, ZNF785, ZNF793, ZNF804A, ZNF814, ZNF821, ZNF835, ZNF843, ZNF862, ZNF91, ZNG1F, ZP2, ZSCAN10, ZSCAN30
Column: 41467_2020_20087_MOESM11_ESM.xlsx-Supplementary_Data_8B-FinucaneSEG_Brain_Cerebellum
Caption: S-LDSC. We determined that the non-coding annotations retained the bulk of the overall signals (**8**)  Supplementary Dataset 8

Paper: PMC7721881 (part 26 of 81)
